Gene lists read by software from the paper's tables and supplementary files (Rummagene). Names were converted to human gene symbols, whatever the organism studied; row order is not kept.

Genes (42): ACTB, APCS, ATP11C, ATXN2L, C5, CABS1, CD180, CD302, CELF6, CFL1, CS, DDIT4, DDR2, EI24, EIF5A, FOXO3, FYN, H2AX, H2BC21, HSPA1B, HSPA9, ID4, IER3, IRS4, MID1IP1, OAF, PABPC4, PLAGL1, PMEPA1, PPFIBP1, PPP2R1A, RPP30, SCAMP4, SHANK1, SIX1, SRSF6, SUMF2, TMEM234, TUBD1, UBE2R2, UNC5B, ZNF431
Column: mtna201431x8.xls--Rz1498-Unnamed_8
Caption: Significantly up- and downregulated gene identities and log2 ratios in transfected HEK293T cells for SOFA-HDV-Rz1498 or shRNA1498, compared to the empty Rz expression plasmid (psiRNA)  Click here for additional data file

Genes (54): ACAP3, ACP4, ALDH16A1, ARL6IP6, ATP10D, ATXN2L, C1orf198, CCDC50, CFL1, CREBBP, DAZAP2, DDR2, DUOX2, EI24, EIF4A3, FPGS, FYN, GDF15, GFRA1, GJA1, GJB1, GTF2I, H2AC20, HPS4, IRS4, LMNB1, MAGEB4, MOB1A, MTERF3, MYO9B, NDRG2, NFATC1, NOXO1, PABPC4, PLA2G15, PMEPA1, PPM1F, PSIP1, RBM34, SEPTIN5, SERPIND1, SLC11A1, SLC7A1, SNRPD3, SOX3, SRRT, TAS1R2, TBC1D23, TIGD4, TMEM43, TMEM87A, UBE2W, UTP23, ZNF577
Column: mtna201431x8.xls-shRNA1498-Unnamed_8

Paper: PMC4121520
